Paper: PMC8741798
Gene lists read by software from the paper's tables and supplementary files (Rummagene). Names were converted to human gene symbols, whatever the organism studied; row order is not kept.

Column: 41598_2021_Article_3912.nxml--Symbol
Caption: modules are more likely to be achieved through interaction with the above proteins (Table **3**)  Module 1 cross module associated protein and relevance scoreIL10TNFIL6INSCRPALB
Genes (43): ACE ADIPOQ AKT1 ALB APOB APOE CAV1 CCL2 CCR5 CPE CRP CTLA4 CXCL10 FN1 GCG GCGR GCK GGT1 GHRL GLP1R GPT HNF1A IAPP ICAM1 IL10 IL6 INS INS-IGF2 LEP MMP2 MMP9 NOS3 NPY PPARG REN SERPINE1 SLC2A2 SLC2A4 SLC5A2 SST TNF VCAM1 VEGFA

Column: 41598_2021_Article_3912.nxml--APOB
Caption: modules are more likely to be achieved through interaction with the above proteins (Table **3**)  Module 1 cross module associated protein and relevance scoreIL10TNFIL6INSCRPALB
Genes (7): IL10 IL6 INS MMP9 NOS3 TNF VCAM1

Column: 41598_2021_Article_3912.nxml--CPE
Caption: modules are more likely to be achieved through interaction with the above proteins (Table **3**)  Module 1 cross module associated protein and relevance scoreIL10TNFIL6INSCRPALB
Genes (6): ALB CRP IL10 IL6 INS TNF
